Paper: PMC6036467
Source: Rummagene, which extracts columns of genes from supplementary tables. Genes are given as human symbols even where the study used another organism, and not in the table's order.

Column: ol-16-02-1747.nxml--Genes_name
Caption: of the hub nodes based on analysis of the PPI network were tabulated in **Table IV**  Topology properties of 17 hub genesALBVEGFAEGFAQP2ENO2PLGCAV1KNG1CXCR4FLT1VWFGLDCDCNCCND1SLC12A1ALDH4A1FGF1
Genes (17): ALB ALDH4A1 AQP2 CAV1 CCND1 CXCR4 DCN EGF ENO2 FGF1 FLT1 GLDC KNG1 PLG SLC12A1 VEGFA VWF
